Paper: PMC11572108
Source: Rummagene, which extracts columns of genes from supplementary tables. Genes are given as human symbols even where the study used another organism, and not in the table's order.

Column: 41065_2024_Article_346.nxml-Table_1-Gene
Genes (12): CARM1, CATSPER1, CRISP2, CTNNB1, KIT, LIN28A, NSD1, PAFAH1B2, PATE1, POC1A, SMARCA5, TDRD1

Column: 41065_2024_Article_346.nxml-Table_1-Host_gene
Genes (15): ACTL6A, CAGE1, CAMK4, CIBAR1, DCDC2C, LRBA, LRGUK, MAN1A2, MTHFD2L, OSBPL9, PAIP2, PAPOLA, SLC5A10, SPATA19, WDR7
